Paper: PMC5522212
Source: Rummagene, which extracts columns of genes from supplementary tables. Genes are given as human symbols even where the study used another organism, and not in the table's order.

Column: oncotarget-08-40994.nxml--Gene_symbol
Caption: protocol. qRT-PCR was performed using the SYBR Green chemistry in the GeneAmp PCR System 9**7**  Primers used for qRT-PCRENST00000470135TCONS_00010875TCONS_00018436hox-HOXD10-35CKMT1AGPNMBFBLN5GDAACTB
Genes (42): CYP4F11, PDX1, WTIP, KRT14, PALM, FIBCD1, COL8A1, ELMO1, BDKRB1, SERPINB2, IGF2, NKD2, TRO, MUC5AC, PYGO1, XAF1, VSTM1, MFAP2, SLC44A4, VIM, CD22, BST2, GPR50, CD40, PKP1, TAGLN, TIMP2, KLK6, SLC12A7, OR2B6, HOXD11, IL24, TBX20, ZEB1, AKR1C3, CCDC178, TNFSF10, CYP4F2, CNOT4, IL7R, CYP4F12, BDKRB2

Column: oncotarget-08-40994.nxml--mRNAs_lncRNAs
Genes (5): GPNMB, CKMT1A, FBLN5, GDA, ACTB

Column: oncotarget-08-40994-s003.xlsx-Sheet1-Unnamed_24
Caption: and downregulated (Figure 4D) differentially expressed mRNAs were 59 (4.3%) and 153 (7.0%), respectively (**Supplementary Table 2**)
Genes (179): STARD9, TOR3A, ATP2B4, ATXN3, GABPB1, ABCB10, C1orf74, SLC12A7, TIRAP, SACK1A, NOL3, MR1, SYT17, CLDN4, TUBA4A, PCYT2, FOXRED1, SORL1, PANX2, HS3ST1, IRF5, SH3RF2, GPD1L, TMEM171, CHEK1, MYL5, LRP8, ABHD14B, MOCOS, NTPCR, BPGM, FCGRT, DCXR, ST14, KCNJ15, LRRC61, MMRN2, B4GALNT1, OAF, FHL1, MTPN, IL24, FAT2, NBEAL2, VEGFC, TMEM123, RPUSD4, IL7R, IRF6, ACOT11, BDKRB2, CCDC92, LYPD3, MAP3K20, CDCA7, CYP4F12, COQ3, PTCD1, GAD1, EXOC4, CDADC1, CYP4F11, HYLS1, FIBCD1, SCARB1, ATP6V0E2, TMEM177, GPX2, MGST1, AKR1B1, NAMPT, MCTP1, HSPBAP1, ZDHHC11, STT3A, ANKRD33B, NADSYN1, FAM20C, RAB38, ABCF2, TIMP2, IGSF3, SIRAL1, YPEL4, MUC5AC, MRM2, GFM1, GPR50, NRP2, GDA, SLC2A9, PTGS1, AMIGO2, C1orf210, ZFP64, RAB19, RGS20, CTSH, BIRC2, CHCHD10, IL6ST, LRRC37B, TMEM185B, H2BC12, ANXA8L1, CBR1, TBC1D2, ELOVL6, CREB3L2, NUP205, KLK6, SRPRA, ATP6V1H, TRIM29, CFAP298, MFSD1, SMIM11, LOC389831, SIRT7, CTSC, GADD45B, MLKL, CFAP251, HOXD11, FBLN5, SLC6A11, FAM3C, H4C8, TGFB2, CHCHD3, MRPL15, STX6, GPX3, SLC37A2, DUSP10, LZTS2, HOXD10, ARPC1B, MAPK13, BMAL2, PROCR, KLK9, AP1S1, CSF2RA, C1orf116, CD40, KCNMB4, EHF, ARFGEF3, PUS3, DCPS, GDPD3, FYRD1, CYREN, CDA, TP53I3, CCDC178, SOX7, COL8A1, LYPLA1, FNTA, AKAP12, HAS3, H2BC18, SHPRH, GNA12, HOXA6, H1-2, C2CD2, CCDC144A, LRG1, CNOT4, TAGLN, TRIP6, STARD10, ZNF587B, PTPN18, NECTIN1, PYCR1
